Gene lists read by software from the paper's tables and supplementary files (Rummagene). Names were converted to human gene symbols, whatever the organism studied; row order is not kept.

Genes (22): ABAT ABCB1 AK2 AKAP12 ATP2B2 BAG2 CDK16 KRT23 LRRC20 NEDD9 PCBP2 PECR PLA2G12B PLIN2 PPP2CB RBM24 RGN RNF10 RPF2 SRPRB TOP1 WDR77
Column: pr5c00934.nxml-1-Reference

Genes (9): HYOU1 LRRC59 NEDD8 NME1 PKLR PLIN2 RGN UBA1 VCP
Column: pr5c00934.nxml-1-Unnamed_2

Paper: PMC12888007
